Gene lists read by software from the paper's tables and supplementary files (Rummagene). Names were converted to human gene symbols, whatever the organism studied; row order is not kept.

Genes (26): ABCB6, ABCA7, ABCB7, ABCA5, ABCA4, ABCB4, ABCC10, ABCB10, ABCA10, ABCD1, ABCB8, ABCC9, ABCA9, ABCB9, ABCC3, ABCD3, ABCA6, OCA2, ABCC8, ABCA2, ABCD4, ABCA1, ABCC11, ABCA8, ABCA3, ABCA12
Column: 41523_2025_868_MOESM1_ESM.pdf-1-Gene

Genes (24): FCGR2A, FCGR1A, CTSL, CTSD, FCGR3A, CTSH, ATG9A, RAB6B, PAK4, CTSB, FCGR2B, CAV2, HTT, CTSO, FCGR2C, CAV1, CTSA, CTSF, GZMB, RAB5B, CTSK, RAB6A, CTSC, FCGR3B
Column: 41523_2025_868_MOESM1_ESM.pdf-1-Gene_1

Genes (10): ABCC6, ABCC4, ABCC5, ABCB1, ABCF2, ABCF3, ABCC2, ABCG1, ABCG2, ABCC1
Column: 41523_2025_868_MOESM1_ESM.pdf-2-ABCF1

Genes (20): TUBB2A, TOP2A, TOP1, CTSW, ERBB4, TOP3B, TOP2B, MKI67, TUBB6, LGMN, NRG1, PGR, ERBB2, TUBB3, TUBB, TUBB4B, CTSZ, ERBB3, EGFR, ESR1
Column: 41523_2025_868_MOESM1_ESM.pdf-2-CTSL2

Paper: PMC12774910
